Paper: PMC9207338
Source: Rummagene, which extracts columns of genes from supplementary tables. Genes are given as human symbols even where the study used another organism, and not in the table's order.

Column: fcimb-12-910654.nxml--Type_of_PRR
Caption: aberrant activation of TLRs has been implicated in several autoimmune and autoinflammatory diseases ( **Table 1**)  Nucleic acid-sensing receptor-related diseasesTLR3TLR7TLR8TLR9RIG-IMDA5cGAS-STINGNLRP3AIM2
Genes (8): TLR8, TLR7, TLR3, TLR9, AIM2, IFIH1, RIGI, NLRP3
